Paper: PMC10729795 (part 2 of 3)
Gene lists read by software from the paper's tables and supplementary files (Rummagene). Names were converted to human gene symbols, whatever the organism studied; row order is not kept.

Column: NIHMS1945785-supplement-MMC2.xlsx-Table_S10-Table_S10_1389_genes_identified_by_integrative_analysis_of_5313_DEGs_in_the_BA_transcriptome_and_GWAS_results_please_see_supplementary_methods
Caption: loci identified from genome-wide association studies (GWASs) show that exact replication can be challenging (**Table S1**)
Genes (1340): QPCT DCP2 BCO1 LNPEP ITGA2 CCND2 NRXN3 DOK5 RGS18 GNAZ TTC13 GPT2 CD52 MAN1A1 MAN2A1 COLGALT2 GAB1 ARL4A HMGN1 PIK3R1 RCC2 STK24 ACVRL1 CCL19 MBOAT2 ADK PLAU TIAM2 WSB1 STRN3 LPCAT2 NEDD4L CHD3 ADAMTS5 MNDA MXRA8 HSD17B7 GPD2 CDH24 SNRPF GABARAPL1 AFF1 SULT1E1 IL7R CASK KIF3A COL13A1 SBNO1 SAP30 RAB31 KIF15 FLRT2 RBPMS LCK SYCP1 H2BC17 CCNG1 KIF11 H2BC13 TOP2A TBCB ASB13 XKR9 IL3RA CDH6 SHISA9 CDA SSH1 TLE3 HSPA8 ADORA1 GOLM1 JAK3 PLCB4 ADRA1B HTR7 IGFBP7 FBXO17 H2AC14 FZD1 FXR1 SPARC LTB PAK1 PTHLH ZNF397 C2 KDELR3 PTGER4 CAMK2N2 SPRY1 ALB ARRB2 AP4M1 NTN1 CRY2 CBX4 DYNLRB1 SNAP25 ACER3 KCTD7 ARGLU1 FADS1 COL5A2 ATP8B1 DCK NFKBIE MYLK GRK3 IQGAP1 ADAMTS10 AREG VANGL2 PLOD3 COL26A1 MFAP5 BUB1B FBN1 MC1R SOX11 TRIP12 GRIN2A ADD3 CCND3 MAFF CBLB NPC2 EPB41L2 CNTF TMEM132A SPP1 TTC9 GM2A HTR2B RAB34 ACVR2B SNAPC5 NUDT16 HMGCS1 KGD4 SMAD9 MAML2 NEURL2 RAPGEF5 CYP3A5 BMAL1 CCNB3 C5 ATP2B2 GATA3 PRELID2 F2RL3 MTMR2 PLK4 POLR3H CYP1A1 ATE1 COL4A1 SCTR TTK SLC39A7 CTPS1 HOXA2 MAML3 SYK FRMD6 GLIPR1 FCN3 FZD3 ZNF8 MAFK COL6A6 DYNC1I1 KIAA1614 TCF3 CNTFR RCL1 THBS2 REPS1 RPA2 SLC18A2 TUBA1B PCOLCE COL1A1 AGT H2BC15 ASB9 BRCA1 TMTC1 CACNA2D1 ATP8A2 COL23A1 PIK3R3 EREG FOXP3 PLAUR ACTG1 TP53INP1 TMTC2 CCL13 DPYS CNTN4 CEP97 RPE S1PR2 EIF5A2 CSF2RB RAB27B CNTNAP5 CEP290 SLC2A8 OAS3 LDLR CCN1 ANAPC16 PAH RAB33A E2F3 GEN1 PAPSS2 REEP4 CHSY1 KIF20A CDC20 INHBA IMPDH1 TAF7L STIP1 FOXJ2 UST FPR3 NME5 TXNIP CHEK1 GAD1 CD3G SPHK2 RPL39L EDNRA NRCAM TUBG2 TEC RECK PLPP2 AXIN2 PCLO SSR3 KDM3B CCNB1 FKBP5 SMPD2 LSAMP CDK1 HSD17B12 COL19A1 THY1 SPTBN1 EPB41L5 SHANK1 GTPBP2 CHEK2 ADCY8 SERPINA1 ADA2 STX6 IRF1 IL17RD DPF3 NRG3 ROBO1 AJUBA DAB2 SGIP1 CHI3L1 TCF4 MLXIP ROBO3 CDH12 GCKR DNAJA4 TGFBR1 TGFB2 SAA1 TXN FZD7 HOMER1 ANKRD1 WNT11 P2RY6 GPSM2 LIFR IFT52 HSD17B1 HIPK2 GLI2 CCR5 MCM10 RGS2 MBD2 KLRD1 UBE2T INTS10 STAT3 GPR183 NUSAP1 CCNA2 NCK2 IL4I1 COLEC11 CD22 APH1B GK PRDX6 FHIT GLIS3 BCL2L1 RXRG IL12RB2 SORCS2 GLI1 ADAM10 TMEM154 POLI WDR35 STMN1 ARPC2 GNB4 ABCA1 AUTS2 GYPC ALDH3B1 ARHGEF17 IFT88 TCP11L1 CHL1 ACTN2 MELK EPHB1 MAP1B WNT5A POLD3 FCHSD1 STC2 SUMF1 EDN1 TRIM2 PIK3CA C18orf54 METTL17 SULT1C2 SPTLC2 MSR1 PDGFRL LOXL2 GBP2 LBP LIF COL1A2 CXCR4 BIN2 VAT1 CDKN2A DIAPH3 RAB18 SH3BP5 TYROBP SPTBN2 KLHL22 GFRA1 TRPM7 HEPH ST14 DYNC2H1 POLE KIF20B TUBA1C RAMP2 CNTN5 EPHB2 MLXIPL KIF2A GPC1 GPBP1 RARG HK2 AOX1 HS6ST1 TUBB2B GMNN COL4A2 RAB3C RASGRF2 FLOT1 AVL9 XPO1 GNPDA1 LAMB1 SYT11 ARHGEF2 THSD1 SCN7A TPMT CCL28 LRP12 UBE2M ISG20 EPHA7 IGFALS HDAC11 KIF5B HOMER3 C1R GDF7 MED25 CREB5 LIPN HERPUD2 H2AX HBG2 PYGO2 INTS6 TRAPPC9 ZNF618 COL22A1 PTPDC1 P2RY2 IL6R UGCG ADAMTSL3 TPD52L1 RYR2 SELENOI ARL4C PIWIL2 CCN2 BIRC3 PIAS3 PDE3A SMIM20 ADRA2A GPC4 PIGX CCL11 PIGZ TECTA MPDZ CENPA DNAJC6 GMPR ZNF608 ACSL1 NEGR1 BCL2A1 HACL1 PALMD PTH1R CSPG4 TNFSF11 ROBO2 DAPP1 BCL2 IL27 P2RY14 JAG1 TRAF3 DCHS2 TUBA1A MLX NOS2 CTNNBL1 CSGALNACT2 XPR1 CBLN2 NRG1 DTL ZFAT PEG10 HELB TMEM147 COL8A2 HJV SFRP1 TBL1XR1 ARID1B RPRD1B EEF1G CTTNBP2NL XKR6 DLGAP1 EPB41L1 TNFRSF21 SERPINE2 CECR2 PLCG1 BTK MAP2K6 SPTSSB CPPED1 MELTF GPR68 TPM2 SMAD2 PHYH IFT140 TBX3 CEP55 CYRIB HEYL COL27A1 PTPRT HIP1 CEP162 CAMK1G GPD1L CXCL11 CD8A RBM14 ARSF SHC3 INTS9 ANXA1 ZNF804A SLC25A4 ADCY1 DOCK2 CTSC DRD1 FZD6 AKR1B1 HECW1 GNA15 GPR65 FSTL3 DLGAP5 STARD4 ADPRHL1 FBLN5 PLEKHH2 IL27RA RAB23 VLDLR MZT1 DOK6 DNAJC16 THSD7A PECAM1 RIN1 TNFRSF12A RAB3B PAK3 HMMR KCNH7 EFNB2 SLX9 BUB1 IFT57 BNC2 NCAPH TRIM8 CTSA LFNG HSP90AB1 VWF ACTBL2 SUOX TMED3 BLK RTN4 WWTR1 CCL21 COL12A1 PACSIN3 NRG2 GBP7 PJA1 RAI14 SSTR1 NIT2 ADRA2B ITGA4 OLFM4 RNF123 MICAL2 GSPT2 RAB25 HEY2 JAZF1 TMEM242 NAGK APP ITGB1 KIF14 TUBB3 HS3ST1 PRICKLE1 UBR4 RB1 VAV3 EFNA5 BMP10 HSPA6 LPL SOX4 IGFBP3 IQGAP3 TEAD2 IFIT2 POLR3C GOT2 LMAN1 CXCL2 RXRA UPB1 KIF26B BAZ1A HEY1 HBB PTTG1 APLNR MACROD2 MLLT3 NDST1 BMAL2 BCL6 ST3GAL6 CBX2 BRIP1 IGF1R PIWIL4 KIF3C BMPR1B MUSK AKR1B10 CFL2 PGD UBD BMPR2 SERPINH1 OSM GREM1 CXCL16 ZNF519 AGPAT5 NR3C2 CHCHD6 H2BC9 PPFIA2 TRIM45 DHRS3 MSH2 XCL1 EDN2 CHST11 LPCAT3 MEAF6 PARD3B NOTCH2 RAB8B CEP41 NCAM1 IKBKE CHIT1 RMND1 EGLN3 TUBGCP5 CASQ2 CD3E STX1A DMD OXTR NRXN1 PI4K2A OPCML BCL7A CAPS2 TNFRSF19 MAGED2 ALG1L2 CYP19A1 TMSB4X MDGA1 FTH1 IL23A EEF1A2 PRKCQ TRIL TRIM32 DDC LPAR6 IL4R MEST LNX1 AGRN TUBGCP3 KIF5A IRAK2 AVPR1A OMG RAB40B FAR1 UPP1 RPIA FBXO32 FABP4 PPL INPP5D RAB26 KCNA5 KCNJ3 ADAMTS6 AP1S2 THBS1 FCHO2 GLUD1 ARNT2 COL6A3 ADAMTS2 FGG GPR15 YIPF1 YWHAZ STT3B PTPRB PLPP4 BLNK PCBD2 RBMS1 FZD5 PLCB2 COL5A1 WWC1 C1S COL10A1 LY96 RNF2 RAB27A FOXA1 NRG4 RUNX1 SH3RF3 CSGALNACT1 CXCL8 ALAS2 DNA2 SRGN CDKN1B DSC2 DNM1 FGB SYT9 PARP4 ORM1 AP1G2 GPR55 SYNE1 KIT SAP30L GNA11 RASA1 SPTLC3 VGLL3 OAZ3 TEP1 FIGN ENTPD1 NPHP4 ZC3H11D SP100 BMP2 RAP1GAP2 PER2 SGCZ GNAO1 VEGFC PORCN CD2BP2 TFRC KIAA1217 LRRC1 PTGIR CXCR6 HIF1A PPDPF OAS2 EBF1 UPF2 MAP2K1 HSPA2 HRH1 NGEF GCK AFAP1 TNFAIP3 CAT RAB3IP GAB2 UBE2Q2 KSR2 SGCE MGAT4A H2BC11 FHL2 SLC38A2 FGF1 TSC22D3 THOC7 OASL WNT10A VCAN ST6GAL2 PCYOX1L PKP2 TUSC3 MYLIP SSBP2 GLI3 JUN ADCY5 WDPCP TAGAP UBE2QL1 MARCKS ANXA2 SMARCA5 ESYT3 WT1 CXCL13 RFC4 C3AR1 GPER1 CCL5 ESRRG WNT2B ESR1 PIK3CG OSBPL1A GRM8 LOXL4 SLIT3 NUP35 GZMB EFNA3 CCR7 CENPU LDB1 NCAPG COL15A1 CFI STAG3 VIPR1 SBF2 FSTL1 ASPM THPO RPS4X SMAD7 DOCK7 ZBTB33 SIM1 SMARCA2 COLEC10 PLIN2 FABP5 FCN2 ACAA1 ERC2 RAB7B EPHA6 GRIK3 H6PD PKHD1 ALDOC L3MBTL3 CARD11 ITGB5 RTN4IP1 FDFT1 MED10 CXCL5 USP2 ADORA2B RAB42 COL9A2 CISH RHOC RIPK3 MAP3K1 TRIM29 TBXA2R PIGB SCN9A RET CNKSR1 LY86 SMPD3 LINGO2 SLIT2 SERPINE1 SYCP2 MID1 SMAD1 STARD10 XYLT1 IRF8 SGK2 PSG9 FADD COL11A1 PTPRC RP1 MND1 PLA2G4A H2AC7 NAP1L1 HOGA1 COPG2 SGPP2 DAB1 SPRY4 SSTR2 VPS13B LPCAT4 SUPT3H FNBP1L CDH1 LPAR5 FBXL19 P4HA2 LTA4H ADAMTS13 CXCL6 THEM6 RHOJ GAS6 DYNC2LI1 HKDC1 NEURL1 DUT MAD2L1 KITLG SS18 ATP2C2 GDF2 ESRP1 RAB20 DPYD RHOQ VEGFB RHOV BTC RAD51AP1 ITGA3 RPS3 CARD14 RHOF MYO18B H2BC18 LYPD6B PAPSS1 COL8A1 SYT7 MAPRE1 RIPK2 IL2RG PIK3CD FBXO4 CALCRL LOXL1 CASP3 DLG2 COL24A1 TBPL1 SGO2 LEPR BDKRB2 LRP2 TLL1 SYN3 CFHR3 NCALD CELF2 GHR CTLA4 AR SCG2 CD59 SOX17 L1CAM ACTA2 RNF182 SLC25A16 MAPK13 ARFGAP2 SULT2A1 KIF7 CD109 BRD8 SYT1 WSCD1 DHFR HECTD2 F9 CACNB3 ALDH1A2 COL9A3 SAP30BP ADRB2 LYPD1 PFDN4 HS3ST3B1 GRHL1 FXN EHHADH PLG FCER1A ACVR1B CAMK2B F13A1 COPZ2 TOX HSPH1 FST MYL12A SGMS2 ITGAV LDHB CCNB2 LYZ RGL1 MRAS ASF1B PYGO1 PBK MEX3B INHBB MBOAT1 TRIM22 CEP128 PGM1 HAND2 HBEGF TSKU RNASEL COG8 STXBP1 ABCC8 SYT10 IGF1 ZNHIT6 MAP1LC3C HSP90AA1 ECT2 ART4 IQGAP2 AKR1C3 TJP2 GAPT SYCE1 CA8 FCN1 FANCC PHC1 LRIG1 RASGRF1 DSC3 DCN RBMS3 TNFSF14 F2R CXCL10 WDR19 MMP2 TRAM1L1 RNF213 ADAMTS16 ORM2 LEF1 CDKN3 VNN2 PAX8 ACAN HP DCBLD2 CRLF1 SMC5 CD180 PFKP HDAC9 KSR1 HSPA4L PSMG1 CD74 PPP2R1B ISLR NRIP1 DNAJC19 PTPN5 DNM3 NOP58 SOCS6 EPHB3 IDH1 RAB6B KHK SRP54 TAF4B SLC34A2 GPR132 CDCA5 LMO2 COL14A1 RFC5 HS6ST2 POLR3D PEX11A PRND RFC2 B3GAT1 MSRB3 EPHA3 POLD2 LOXL3 KIF21B CSMD1 ARPC5 TUBG1 H2BC14 PKP1 NDE1 DEGS2 CDH8 PDGFRB DLG3 HCAR2 PSMB1 DLGAP4 F2RL2 CALU IDH2 ADRA1A ACKR3 RAF1 ID1 IFI6 TIMP2 HENMT1 PCSK9 CSTB NR4A3 SELP CXCL1 SRRT COL25A1 RPS18 C4BPB CDC45 GPD1 SLC6A12 PAG1 BRSK1 PIK3R6 GPR176 CENPE ELN POLE2 CCL20 XPNPEP1 HK1 CDCA8 TAF2 BCL7C ASPA FBXO41 SLC4A1 GFPT2 FAM20A HS3ST2 IFI16 ELAVL2 MOV10L1 CSF2RA GP5 CD3D TAF6L GPC3 IPO11 TMEM163 BMP4 AURKA PRKAR2B TAB2 GDI1 APBB1IP RMI2 SPON1 PRKAR1B MAPRE2 IL2RB FAM13B PIK3R5 MCM7 NFYA PLAT SNCA PLAAT3 DNAJB6 RAC2 COL16A1 AP5Z1 LRWD1 SMARCD3 GAL3ST1 STARD13 NTM HPSE SNAPC1 ADCYAP1R1 RAB9B CNTN3 GJA1 MAP3K14 SORD GNAL P3H3 OAS1 EPB41L3 CTSK MAN1C1 DNAJB4 NOTCH3 GFM1 ASNS GDNF GPSM1 DOK1 ARB2A TTLL5 TTR FANCG ADAMTS12 MATN3 ASGR1 PAQR3 NFATC2 KIFC1 RPS27L MDK KCNE3 FGA IRF9 CTNND2 TRAPPC4 IFT81 RBM14-RBM4 F11 UBE2C SORT1 BTRC PTAFR LRFN5 DERA LGALS3 SCNN1A CYP1B1 LRG1 TGIF1 SLITRK6 CCT6B CTSS USP43 ERBB2 SNRNP35 PSG8 CRTAP AFMID UMPS AOC1 LIMK1 COL3A1 DTX1 RNASET2 PMAIP1 SINHCAF PLIN1 ESYT2 ABCA4 NFKB2 CDH11 NPY1R MFAP2 TMEM117 CENPF SLPI XAF1 PCOLCE2 RARB NCOR1 ZNRF1 CACNA1C KIF23 DYNLT2B SEMA5B STIL P2RY1 KIF2C GNG12 WDR77 FOXA2 RACGAP1 CKAP4 PADI2 PPFIA4 JAK2 CD72 PKIA DSG2 CIITA IFT22 UBE2Z HLA-DPB1 HLA-B PRDM16 NTS TYMS BLM LOX CD8B ANLN TAF6 ARHGEF25 ACVR1C PROS1 CYP7A1 FSTL5 RUNX3 GPAM GRIN2D CSTA FZD2 ASAH1

Column: NIHMS1945785-supplement-MMC2.xlsx-Table_S10-Unnamed_2
Caption: loci identified from genome-wide association studies (GWASs) show that exact replication can be challenging (**Table S1**)
Genes (1376): RAI14 MND1 NAP1L1 ADAMTS2 MCM10 DOK5 ASB9 DNM3 TEC RTN4IP1 CCND3 COLEC10 PCBD2 SMPD2 SPTLC3 CCNA2 CYP3A5 SERPINA1 SGIP1 BMP2 HSPH1 SPHK2 IFT52 CHSY1 ZNF804A CYP1B1 GLI2 ARNT2 TBX3 MSRB3 CHD3 ITGAV COL26A1 SGPP2 SOX11 POLE2 CTSB COL16A1 SHISA9 XAF1 ARFGAP2 COL27A1 FAM20A IGF1R TUBA1B MZT1 ADAMTS10 STARD4 OAS3 SMAD1 ROBO1 GSPT2 ALB ADCY5 PSG9 PGD CRLF1 ADK SMC5 HIP1 PLG PARP4 HP THEM6 KIF5B TAF6L ISG20 EDNRA SUPT3H KIF20B PAK3 APP LOXL4 NFKB2 RBM14 GFM1 PALMD XYLT1 DCP2 MUSK LOXL3 GPC4 COLEC11 COL8A1 COL24A1 UBR4 ADAMTS5 OSM MDGA1 MLX GAB2 CCL19 SMAD2 KIF3A PTPRB KSR1 PSG8 PPFIA2 RNF213 CDCA5 COL3A1 MYLK MSRA SULT1E1 RAB25 ADCY4 KIF3C CD3G CASP3 PRKAR2B LTB LPCAT3 APH1B CARD14 PAH BCL7A BTK SMARCA5 ORM1 SAP30 HELB IFT88 AP4M1 BTC CNKSR1 IRF9 H2BC18 DLGAP2 TAF4B EFNA3 ALDH3B1 TRAPPC4 FZD2 B3GAT1 CENPF NFKBIE COL1A2 PLEKHH2 CD72 SYNE1 RPS18 EIF5A2 RAD51AP1 WDR35 H2AX PTHLH DOCK2 DSC2 SCN7A PRDM16 MMP2 CCNG1 ZNHIT6 SYCP2 TLL1 RAB34 ACVRL1 IPO11 OASL CD8A SYT11 BMPR1B KIF20A PTGER4 GFRA1 LRWD1 C1R CTSS STIP1 FNBP1L MXRA8 GCK ARPC5 SEC16B PRICKLE1 RGL1 BMAL1 GPR132 DLG2 IDH2 TOP2A PDGFRL H2BC14 PKHD1 TRAF3 RAB7B ADCY8 HIF1A KIF26B PGM1 GLI3 CEP97 CD2BP2 MDK BNC2 MAN1C1 ADAM10 ROBO3 CASK MBOAT1 ALG1L2 PIK3CA RASA1 CFL2 FZD7 VPS52 FGA TCP11L1 MLLT3 ALAS2 PIWIL4 MEAF6 KIF11 CNTNAP5 CDKN1B CAMK2B SYT1 SLC6A12 UBE2Z CARD11 TIMP2 TNFRSF21 TIAM2 GAD1 PHYH EDN2 FZD3 H2AC14 IL17RD UPB1 HECW1 SPTBN2 COPZ2 ACTG1 THBS2 MSH2 HRH1 KSR2 RASGRF2 RGS18 DYNC1I1 RARB SLITRK6 MPDZ DAB1 FADS1 TUBGCP3 GLUD1 TNFSF14 SSBP2 DCK CD3D MAN1A1 CHEK1 MAGED2 CDH12 LIFR GBP2 F2R L3MBTL3 GPR15 PRDX6 CAMK1G DLGAP1 HEY2 LBP SMAD7 JAK3 DEGS2 FSTL3 STARD10 ASF1B MED10 H2BC17 IQGAP2 FANCC FOXP3 C4BPB PLIN2 TRIM32 CCL20 P3H3 RAB27B C5 OAZ3 DOK1 VCAN CD3E KIFC1 NEURL2 EDN1 TTR SRP54 RPS27L LOXL2 PTTG1 SGCE BCL2A1 PLAU AR CENPE IL12RB2 LPCAT4 APLNR GRIN2A BAZ1A ANXA1 SNAPC5 HSD17B7 TYROBP SP100 JAZF1 PAK1 MNDA ITGA2 PSMB1 MCM7 LOX DERA RAB8B PSMG1 ARL4A FOXA2 RPA2 CD52 WT1 GPAM SLC2A8 THSD1 SBNO1 TBL1XR1 SLPI TSC22D3 HS3ST3B1 IL6R PCOLCE2 PLPP2 DHRS3 GOT2 NCAM1 SLC34A2 KGD4 CTSK CNTFR SYT10 HBG2 STAT3 FHIT HDAC11 ACAA1 CHEK2 EPHB2 COL4A2 LGALS3 HS6ST2 WNT11 CFB TMEM147 NTM CXCL6 TPM2 RAB26 TMTC2 LSAMP XPR1 RAP1GAP2 H2BC15 PI4K2A EPB41L2 ACTN2 ZNF618 JUN SYT9 ASPM METTL17 SSTR2 CSTB CALCRL LNPEP ATP8B1 FCN2 OLFM4 POLI RAPGEF5 IRF1 ZC3H11D LPCAT2 PIGZ ITGA4 TAF2 IMPDH1 ACKR3 CFHR3 SRRT GPD2 FCHO2 SGO2 ZNF8 SFRP1 SH3RF3 E2F3 TBPL1 PIK3R1 PDGFRB MATN3 EHHADH SSR3 CBLB RECK ADAMTS16 RAB3B THY1 MARCKS CXCR6 ENTPD1 CECR2 ACSL1 SPRY4 RPE IGFBP7 TUBA1C LIMK1 LPCAT1 CNTF RGS2 PLCB2 CRY2 PTGIR ITGA3 IL2RG CENPU COL6A6 SSTR1 ESYT3 GPC3 MAP2K6 SCTR OSBPL1A FXN GPSM2 MAPRE1 TUSC3 RYR2 PJA1 KLHL22 LINGO2 BRSK1 HDAC9 PKP2 PIGX TEAD2 SCN9A NUP35 GRIK3 VAV3 POLR3D KIT ASPA POLD3 MC1R UMPS MEST YIPF1 ASGR1 HLA-B GM2A TJP2 CTTNBP2NL ARSF MFAP2 FRMD6 ALDOC WNT5A RPS3 FANCG KIF14 COL19A1 REEP4 SNRPF EEF1A2 SLIT2 CBX4 MAP1B THOC7 SORT1 KIAA1217 HAND2 INTS10 COG5 RBM14-RBM4 BMP4 HOXA2 OAS2 SNCA ACVR1C GPR68 TEP1 RAB9B ECT2 GNAO1 MGAT4A DAB2 ANKRD1 RHOJ CCR5 FCHSD1 CBX2 ACAN RBMS3 RAB3IP NR4A3 PROS1 ARL4C GAL3ST1 OCLN CCL21 GLIPR1 XPO1 LPL GAS6 PIK3R5 TCF3 WSB1 CEP290 HK2 DMD AREG HMMR NCAPG GMPR IL7R CHI3L1 SYCE1 TAF7L SULT1C2 KCNE3 MYL12A IRAK2 MAML2 PIK3R6 UPF2 RPRD1B LRRC1 ADAMTS6 SS18 MOV10L1 CENPA RAC2 OXTR USP43 SOX17 HENMT1 FZD1 DNM1 ACVR1B DLG3 FSTL1 F13A1 CDH11 EBF1 PARD3B HLA-DRB1 NFATC2 LPAR5 DSC3 FCN1 HSPA4L AHRR ADAMTSL3 ADAMTS13 HMOX2 IRF8 ASNS CSGALNACT2 AKR1C3 LIPN ADA2 RAB3C SOCS6 SULT2A1 IKBKE LYPD6B IQGAP3 COL9A3 SHANK1 PAPSS2 EFNB2 BCL2L1 CD8B DOK6 COL23A1 BCL7C RARG COL12A1 SCNN1A SYT7 AKR1B10 NRG4 SELENOI CD74 ADORA2B RPS4X DPYD KITLG DNAJA4 SPTBN1 TUBG1 KIF21B SSH1 GOLM1 PEG10 MAP2K1 ISLR FBXO4 DSG2 SIM1 ST14 FIGN PIWIL2 GPD1L ADCYAP1R1 FZD6 TUBB RASGRF1 FGG RNASET2 LDLR RFC2 LY96 HS3ST1 SPON1 DNAJB4 TSKU SAP30BP RPL39L NFYA ACTA2 PORCN ANLN GYPC CXCR4 GFPT2 XKR9 BCL2 CHL1 STRN3 DNAJC19 PLIN1 WDR19 INTS6 DRD1 DOCK7 ST3GAL6 FBXO32 SKIC2 ZBTB33 EPB41L3 CCL13 TMTC1 HSP90AA1 PPFIA4 NOP58 RUNX3 ELN DDC NOS2 ARHGEF17 XCL1 GPT2 PTH1R VANGL2 DLGAP5 TMEM132A LYZ PAX8 TMEM154 AGT RAF1 MAPK13 CCL11 ASB13 COL4A1 LNX1 SMAD9 VNN2 COL15A1 COL6A3 SAP30L TFRC FAR1 ADRA1A PKP1 HOGA1 ASAH1 UPP1 TXN ARHGEF25 COL13A1 BUB1B DCN CD180 NRG2 DLGAP4 HMGCS1 RCL1 HS3ST2 IFT140 IL4R QPCT NEDD4L SEMA5B CHST11 LDB1 RFC5 PLA2G4A LRG1 SYN3 CYP1A1 S1PR2 STAG3 CTSA KHK CSPG4 GATA4 NRIP1 H2BC9 SERPINH1 MBD2 PCLO CAMK2N2 P2RY14 F2RL3 BCO1 CXCL1 RET MAFF GTPBP2 CPPED1 RUNX1 ARB2A NCOR1 XKR6 TCF4 BDKRB2 FBXL19 RAB20 EGLN3 SLC4A1 RBPMS RIPK2 CTPS1 TUBG2 IFT81 DCHS2 KIF7 FLOT1 SGK2 CCT6B IL27RA HSPA8 TGFB2 IQGAP1 AGPAT5 ID1 IFI6 AFF1 VIPR1 MAPT AKR1B1 HK1 TNFAIP3 AP1S2 HSPA2 ABCC8 GPER1 ANXA2 MTMR2 FBXO17 KCTD7 NOTCH2 MAML3 USP2 RNF2 ATE1 C2 CYP19A1 DYNLT2B PLOD3 HSD17B12 ADPRHL1 CDH24 PFDN4 BCL6 ZNRF1 COL1A1 FOXJ2 ESR1 MELK ESYT2 NRG3 IFT22 MED25 KIF23 HBB VEGFB PAQR3 HSD17B1 CDH6 AP1G2 LOXL1 ABCA1 COG8 ERC2 CSGALNACT1 TMEM117 SLX9 RAB31 TUBA1A ADRB2 SMARCD3 GLIS3 GNG12 AGRN VPS13B LY6E PPP2R1B TPMT SOX4 FSTL5 UGCG AOX1 IFIT2 CTLA4 WWTR1 RFC4 GDF2 SPTSSB CCN2 BMPR2 MAPRE2 TUBB2B KIF5A THPO PTPRC SNRNP35 FST PECAM1 VWF NEURL1 SLIT3 RCC2 LTA4H CEP41 HLA-DPA1 CXCL11 CNTN4 RB1 BRIP1 RAB40B TRPM7 LIF CXCL16 WWC1 ARID1B PCYOX1L RP1 LAMB1 PTAFR PFKP GLI1 KIF2A GRHL1 RAB27A PPL GABARAPL1 NRXN1 UBD ARGLU1 EPHA3 RMI2 COL8A2 STX6 CXCL2 FABP5 NTS EREG FXR1 TGFBR1 DPYS CSF2RA SGCZ MLXIP LDHB SPP1 CDK1 WHR1 H2BC13 KIF15 PEX11A NEU1 HLA-DPB1 CTNND2 TECTA C18orf54 SUOX JAG1 STMN1 ADRA2A AFAP1 WSCD1 KIF2C ZNF397 HSPA6 SINHCAF CDKN2A CD22 FCER1A GJA1 SNAPC1 MAFK NIT2 MYO18B ESRP1 ADAMTS12 PIK3CG KDELR3 HIPK2 COL25A1 BMAL2 P4HA2 FGB CASQ2 STARD13 POLD2 AVL9 MBOAT2 PTPN5 FGF1 RNF182 TYMS HEPH DPF3 IL23A RNF123 NEGR1 AVPR1A CEP55 CRTAP HACL1 HKDC1 DNAJC16 ADCY1 SH3BP5 CA8 ADD3 SPTLC2 SPRY1 GPR176 COL14A1 TMEM242 TRAPPC9 TRIM10 MEX3B PTPRT RACGAP1 RXRA STXBP1 HOMER1 GNA15 H2BC11 CCND2 GP5 HPSE ARPC2 NDE1 PHC1 BLM RAB18 CEP128 CD59 AJUBA HEY1 CKAP4 BIRC3 TRIP12 COLGALT2 MELTF CSNK2B FAM13B WDR77 COL9A2 POLE ALDH1A2 ART4 CDC45 TRIM8 ITGB5 SYCP1 WNT10A PLCB4 ZNF608 TAB2 RMND1 TNFSF11 RAB42 RAB6B SRGN SGMS2 SLC18A2 INPP5D BIN2 NPY1R VEGFC TMEM163 TGIF1 CYP7A1 CDA TAF6 F2RL2 PPDPF AP5Z1 LRIG1 DYNLRB1 THSD7A CNTN3 PLCG1 FDFT1 L1CAM GAB1 PIGB TP53INP1 POLR3H FADD GBP7 PTPRD ELAVL2 P2RY6 UBE2QL1 SUMF1 MAP1LC3C H2AC7 CDH8 HS6ST1 CELF2 SPARC LMAN1 ATP2B2 TPD52L1 IL27 PMAIP1 TTK PLAAT3 NDST1 OAS1 UST JAK2 MAP3K1 PLK4 STC2 PLPP4 INHBB BTRC ACTBL2 COL5A1 HEYL SORD RAMP2 NTN1 GPR65 CCN1 DNA2 FCN3 NCAPH GRK3 FLRT2 GPBP1 KLRD1 CFI DUT GDF7 KCNA5 EPB41L5 WDPCP NCK2 AFMID DYNC2LI1 TRIL DAPP1 PRKCQ RIN1 LEPR GEN1 CYRIB PACSIN3 TRIM2 ADORA1 GABBR1 TRIM22 CTNNBL1 PDE3A CACNA1C PRRC2A MSR1 UBE2M KDM3B SHC3 SLC39A7 TOX CDC20 COL10A1 FABP4 TUBB3 LRP2 ACER3 ABCA4 NR3C2 SMIM20 PIAS3 CSMD1 HCAR2 ZFAT POLR3C TJP1 C3AR1 VAT1 PRELID2 GNAZ NRG1 DHFR NME5 DNAJB6 RAB23 EPB41L1 LYPD1 UBE2C GPC1 P2RY1 BLK FHL2 PRND PYGO2 SLC25A4 CSTA EPHB6 GRIN2D PRKAR1B TBXA2R ADRA1B RHOQ LCK AUTS2 CDKN3 ST6GAL2 CREB5 TNFRSF12A CBLN2 CCL5 RBMS1 TRAM1L1 TUBGCP5 FKBP5 CEP162 NPC2 NRCAM PAPSS1 MICAL2 COL22A1 STIL STT3B H6PD P2RY2 GPR183 HECTD2 IGFALS SORCS2 TTC13 GREM1 NGEF INTS9 RXRG LSM14A UBE2Q2 TLE3 DIAPH3 AXIN2 CIITA MAP3K14 IGF1 SMPD3 RHOF YWHAZ LPAR6 PLAUR HTR7 HSPA1B RHOV CXCL13 SLC38A2 TRIM45 GNAL AURKA CCNB1 GAPT CXCL8 HBEGF MAN2A1 PER2 BUB1 ORM2 SELP PAG1 IFT57 PCOLCE CDH1 PIK3CD RHOC LFNG FBN1 IGFBP3 COPG2 CCNB3 FPR3 XPNPEP1 NPHP4 LEF1 PKIA RIPK3 TBCB NUDT16 CAT GDNF VGLL3 CXCL10 TNFRSF19 EPHB3 EEF1G ARHGEF2 DYNC2H1 CCNB2 ITGB1 CD109 CTSC HMGN1 MID1 FBXO41 CCL28 CXCL5 HTR2B HOMER3 FZD5 IL4I1 NRXN3 LMO2 SERPINE2 SBF2 SMARCA2 UBE2T SERPINE1 CACNB3 EPHB1 SNAP25 MAD2L1 HSP90AB1 ESRRG DNAJC6 GNB4 GK TRIM29 MRAS NOTCH3 GPD1 FOXA1 INHBA IDH1 SAA1 C1S ROBO2 GPR55 DTL COL5A2 HERPUD2 EFNA5 CALU THBS1 MACROD2 DCBLD2 TMSB4X VLDLR COL11A1 REPS1 BRCA1 MFAP5 CAPS2 MYLIP WNT2B MLXIPL OMG GCKR F11 KCNH7 RTN4 GZMB STK24 HJV CCR7 ANAPC16 RAB33A LY86 STX1A IFI16 BAG6 NAGK CHIT1 GHR LRP12 RPIA DTX1 FBLN5 PTPDC1 CSF2RB ATP8A2 PBK PCSK9 GNA11 OPCML ARRB2 TTC9 EPHA7 ATP2C2 TAGAP LRFN5 CNTN5 GRM8 HERC3 FTH1 PLAT RNASEL TADA2A KCNJ3 GMNN ERBB2 PYGO1 GATA3 KIAA1614 F9 SCG2 BMP10 ADRA2B CACNA2D1 GNPDA1 RPP21 EPHA6 NCALD SERPINA10 TXNIP CHCHD6 BRD8 TTLL5 BLNK ACVR2B CDCA8 SLC25A16 WNT9B IL3RA GPSM1 SYK NUSAP1 PIK3R3 TMED3 APBB1IP AOC1 GDI1 IL2RB ZNF519 PADI2 CISH

Column: NIHMS1945785-supplement-MMC2.xlsx-Table_S12-Table_S12_308_unique_genes_in_17_top-ranked_GOBP_terms_in_Table_S11
Caption: loci identified from genome-wide association studies (GWASs) show that exact replication can be challenging (**Table S1**)
Genes (306): ITGAV PTGER4 RECK ERBB2 SMAD2 TIMP2 ADAMTS6 CALCRL AJUBA VEGFB NDE1 COL4A2 HEY1 CACNA1C HAND2 ADD3 ACTG1 STMN1 PLK4 LOXL1 SYK CSGALNACT1 HEYL AKR1B1 CXCL6 COL3A1 ITGA2 RHOV LGALS3 CTSS EPB41L2 RASA1 KIF2A GRIN2A RNF213 RHOJ FADD HBEGF DNM3 RASGRF2 WWTR1 PLAT ITGA4 PARD3B LOX ELN VEGFC PIK3R6 ROBO1 ANKRD1 BTC SYT11 SFRP1 KIF23 GDI1 DOK1 KIT CXCR4 ADAM10 RAB9B IL23A F2R ADRA2A SSH1 CDCA8 DIAPH3 COL14A1 SHC3 APP MRAS TBX3 DYNC2H1 SNCA GPSM2 PIK3CA CHD3 PADI2 FZD6 NOTCH3 TUBB3 NRG2 FCHO2 PKP1 BMP2 ADAMTS12 BMP4 CDK1 HTR2B MLLT3 MARCKS PTPRC CCN2 STK24 THY1 COL6A3 CCL11 KIF20A TGFBR1 RIPK3 COL11A1 GPR65 HDAC9 MID1 CHEK2 DLGAP5 COL1A1 TAGAP PCLO CD109 EFNA5 CCNB1 TXNIP BIN2 MMP2 FCHSD1 CCL20 BLM SORT1 GREM1 CDC20 CENPA UBE2C FPR3 CXCL16 RAB31 CYRIB ITGB1 CCNA2 COL22A1 ANLN TNFAIP3 FNBP1L FLRT2 MSR1 TNFSF11 COL16A1 PECAM1 KIFC1 TYROBP LEF1 CD74 CRLF1 COL5A2 SERPINH1 MFAP2 LEPR PTTG1 DNAJC6 TPM2 RHOQ PIK3R3 DCN DSC2 EDN1 EDNRA RACGAP1 NRG3 SHANK1 CCR7 VANGL2 CYP1B1 CNTN4 SLIT2 SGIP1 MDK SERPINE2 GPR183 GAS6 ST14 DOCK2 GJA1 CCND3 EPHA6 THSD7A BUB1 NCAM1 CXCL1 LPAR6 FZD7 CCND2 TFRC TUBA1A LOXL4 ATP8A2 HOXA2 COL1A2 DNAJB6 GLI1 ARPC5 EFNA3 KIF2C ARPC2 KIF26B KITLG RHOC RCC2 SPTBN1 TRIM32 DSG2 THBS1 RAMP2 COL10A1 GPC3 NPHP4 RAB42 PLAU ITGB5 AXIN2 BRSK1 INHBA MAPRE1 PDGFRB IFT52 CEP97 GRK3 PRKCQ COL5A1 COL4A1 TIAM2 SP100 IQGAP1 ANXA2 SOX4 NUSAP1 TOP2A ROBO3 WNT5A CCNB2 RB1 CENPE EPHB2 ECT2 CCL21 FGF1 TGFB2 S1PR2 TYMS COL8A2 LRP12 EPB41L1 EPHA3 FZD2 BCL2L1 CXCR6 RGS2 CCN1 TUBG2 GPD1L BUB1B CACNA2D1 ARHGEF2 LCK ASPM SPP1 RHOF LDB1 KIF3A LOXL3 VCAN SCG2 SGO2 FBN1 KIF5B EPB41L3 ACTN2 CEP55 TMSB4X INPP5D HBB PIK3CG CTSK PAK3 DOK5 SPRY1 GAB2 CCL13 TTK XCL1 HRH1 IQGAP3 AP1G2 CXCL8 RAC2 KIF11 RYR2 ACKR3 FHL2 KCNE3 NCAPG THBS2 PAK1 TBPL1 BCL2 JAG1 MAP1B ARHGEF25 SINHCAF ADORA1 CXCL5 AURKA GAB1 NCK2 TUBB2B GYPC SPARC SNAP25

Column: NIHMS1945785-supplement-MMC2.xlsx-Table_S12-Unnamed_2
Caption: loci identified from genome-wide association studies (GWASs) show that exact replication can be challenging (**Table S1**)
Genes (308): SHC3 GJA1 COL14A1 VEGFC GAB2 PIK3R3 ADAMTS12 ST14 ASPM GRK3 CCND3 CNTN4 ATP8A2 THY1 VANGL2 COL11A1 TIAM2 TXNIP GAB1 NCAM1 AXIN2 PDGFRB TBX3 FBN1 KIT COL16A1 CACNA2D1 RASA1 CEP55 BUB1B LRP12 LOXL1 RECK KIF23 SNCA FCHSD1 ITGB1 ARHGEF2 COL1A1 HDAC9 NOTCH3 ANXA2 GPR183 NCK2 CCNA2 LOX ARPC5 COL5A2 TPM2 TUBB2B PCLO HTR2B KIF26B COL5A1 COL4A2 SPTBN1 BMP2 SFRP1 PLK4 CHD3 RAB31 NPHP4 RAB42 LPAR6 GAS6 INHBA STK24 CRLF1 GLI1 RCC2 SYT11 S1PR2 COL22A1 PADI2 NRG3 RHOF KITLG ARHGEF25 SORT1 IQGAP1 MAP1B FPR3 CYRIB CXCL6 RHOC EDN1 KIF5B NCAPG LEF1 RGS2 ITGA4 UBE2C CCNB2 BMP4 PTGER4 CCN2 ANLN RIPK3 CD74 EFNA5 COL4A1 CXCL1 HEY1 PTTG1 MMP2 CTSS GREM1 EPB41L1 GPD1L ITGA2 TMSB4X RYR2 DOCK2 CDK1 EDNRA VCAN HAND2 GPC3 ADORA1 MRAS RB1 CXCL16 GPSM2 BCL2L1 TTK HBB CXCL8 FHL2 TNFAIP3 DOK5 CXCR6 HRH1 IL23A SERPINE2 NDE1 DSC2 GRIN2A TGFBR1 SLIT2 COL6A3 DSG2 COL3A1 MSR1 SCG2 TYMS CENPE MDK SHANK1 NUSAP1 TRIM32 ROBO3 PLAU RASGRF2 CSGALNACT1 RACGAP1 FGF1 BIN2 LOXL3 PIK3CA DOK1 DYNC2H1 EPB41L2 ECT2 TOP2A FCHO2 FADD XCL1 TJP1 DNM3 OCLN ACTN2 FLRT2 THBS2 BCL2 MLLT3 CCL20 TBPL1 KIF20A ADAMTS6 DNAJC6 PRKCQ COL1A2 MID1 BUB1 ELN CXCL5 RHOV PLAT EPB41L3 PTPRC CDCA8 ADAM10 THSD7A TUBA1A SINHCAF CHEK2 KIFC1 ROBO1 GDI1 CCND2 GPR65 JAG1 RNF213 ITGB5 TNFSF11 MFAP2 EFNA3 LOXL4 KCNE3 FZD6 AP1G2 CENPA AJUBA CCN1 KIF11 TUBG2 SPP1 CYP1B1 SMAD2 RAC2 SGIP1 MAPRE1 RAB9B BTC ERBB2 CCNB1 ITGAV INPP5D EPHA6 EPHB2 HOXA2 ACTG1 WWTR1 CACNA1C TAGAP PECAM1 SOX4 COL8A2 AKR1B1 CALCRL SGO2 F2R CCR7 RHOQ THBS1 SPRY1 PIK3R6 TIMP2 RHOJ IFT52 SP100 APP PARD3B FZD2 PKP1 KIF2A SYK CTSK EPHA3 SPARC TGFB2 PAK3 ADRA2A FNBP1L MARCKS DNAJB6 ACKR3 VEGFB DIAPH3 BRSK1 CCL13 HBEGF ARPC2 DLGAP5 HEYL TYROBP ADD3 PIK3CG LGALS3 DCN LCK CCL21 ANKRD1 LEPR STMN1 KIF2C GYPC SERPINH1 WNT5A NRG2 CEP97 PAK1 TUBB3 BLM IQGAP3 SSH1 AURKA CXCR4 LDB1 CCL11 TFRC SNAP25 RAMP2 KIF3A CD109 COL10A1 FZD7 CDC20

Column: NIHMS1945785-supplement-MMC2.xlsx-Table_S13-Table_S13_Network_statistics_for_149_genes_shown_in_Figure_6_These_genes_were_derived_from_308_genes_in_Table_S12; NIHMS1945785-supplement-MMC2.xlsx-Table_S13-Unnamed_2; NIHMS1945785-supplement-MMC2.xlsx-Table_S14-Table_S14_GOBP_terms_associated_with_each_of_149_genes_in_Table_S13_and_the_category_assigned_to_each_gene_in_the_149-gene_network_in_Figure_6; NIHMS1945785-supplement-MMC2.xlsx-Table_S15-Table_S15_Color_coding_of_each_gene_and_each_category_in_the_network_in_Figure_6_Categories_are_described_in_Table_S14
Caption: loci identified from genome-wide association studies (GWASs) show that exact replication can be challenging (**Table S1**)
Genes (149): DNAJC6 CXCL6 CCNA2 CCL21 BUB1B WNT5A PLAU PAK3 ITGA4 KIF2C ACKR3 BUB1 SLIT2 COL1A1 COL11A1 RASA1 DNM3 HRH1 AJUBA EPHA3 EDN1 UBE2C SCG2 COL4A1 CCND2 RHOV CXCL5 KIF26B PAK1 KIF2A CXCL8 CXCL16 NRG3 LPAR6 GPC3 MAPRE1 CXCR6 GAB2 COL6A3 TUBA1A DOK1 COL5A1 GAS6 BTC FBN1 CDK1 RCC2 CEP97 KIF20A CENPA NCK2 PLK4 APP VCAN CXCR4 RB1 RAC2 CXCL1 NDE1 RHOQ S1PR2 PDGFRB FPR3 EFNA5 ARPC5 GPR183 EPHB2 ITGAV RASGRF2 EDNRA FCHO2 SERPINH1 CDCA8 ADAM10 RHOF GPSM2 PIK3CG ERBB2 PIK3R6 COL4A2 INPP5D COL8A2 KIF3A COL1A2 TMSB4X THBS2 RHOJ KIT GAB1 CENPE XCL1 SPP1 CDC20 ARPC2 ACTN2 VEGFB GPR65 ITGB1 COL3A1 CCNB2 ITGA2 COL22A1 TAGAP PIK3CA MFAP2 RACGAP1 TGFB2 HBEGF KIFC1 VEGFC ADORA1 TFRC HTR2B CCL20 TIMP2 KIF23 ROBO1 TIAM2 THBS1 SPARC CCR7 NCAM1 SGIP1 KIF11 LCK PIK3R3 CCNB1 GDI1 ARHGEF2 KIF5B EPHA6 CCL13 COL5A2 COL16A1 ITGB5 ARHGEF25 NPHP4 F2R COL10A1 NRG2 RHOC COL14A1 SYT11 SYK ADRA2A AURKA FNBP1L ECT2 BMP4
